Paper: PMC11488382
Source: Rummagene, which extracts columns of genes from supplementary tables. Genes are given as human symbols even where the study used another organism, and not in the table's order.

Column: JEM_20220867.nxml-Table_1-Antigen
Genes (22): KLRK1 AXL CD163 CD19 CD33 CLEC4C IL3RA HLA-DPB1 CX3CR1 CD80 ENPP3 CEACAM8 CCR2 CD5 CD14 IL10 SELL CD34 NCAM1 CXCR4 CD2 THBD
